Paper: PMC3541358
Gene lists read by software from the paper's tables and supplementary files (Rummagene). Names were converted to human gene symbols, whatever the organism studied; row order is not kept.

Column: 1471-2164-13-713-S10.xls-Additional_File_8-Unnamed_4
Caption: of zebrafish in available ISH database [69] (Additional file 9D and G; Additional file **10**)  Additional file 10Genomic location of tested CNEs and respective target genes  Click here for file
Genes (12): CUX2, EBF3, EMX2, GSX2, ISL1, NR2F1, NR4A2, POU3F3, RUNX1T1, SP8, TLX3, ZFHX4

Column: 1471-2164-13-713-S10.xls-Additional_File_8-Unnamed_5
Caption: of zebrafish in available ISH database [69] (Additional file 9D and G; Additional file **10**)  Additional file 10Genomic location of tested CNEs and respective target genes  Click here for file
Genes (29): ADK, ARX, ASCL1, CDKN2C, CXXC4, DLX2, EBF3, EMX2, EPHA5, ETV1, GSX2, INSM1, ISL1, NKX3-2, NOVA1, NR2F1, NR4A2, NTM, PACRG, PHF14, PTBP2, TLE1, TLE4, ZCCHC7, ZEB2, ZFHX4, ZIC3, ZNF423, ZNF536

Column: 1471-2164-13-713-S10.xls-Additional_File_8-Target_Gene_info
Caption: of zebrafish in available ISH database [69] (Additional file 9D and G; Additional file **10**)  Additional file 10Genomic location of tested CNEs and respective target genes  Click here for file
Genes (26): ADK, ARX, CDKN2C, CXXC4, DLX2, EBF3, EMX2, EPHA5, ETV1, GSX2, INSM1, ISL1, NKX3-2, NOVA1, NR2F1, NR4A2, NTM, PHF14, PTBP2, TLE1, TLE4, ZEB2, ZFHX4, ZIC3, ZNF423, ZNF536

Column: 1471-2164-13-713-S10.xls-Additional_File_8-Unnamed_28
Caption: of zebrafish in available ISH database [69] (Additional file 9D and G; Additional file **10**)  Additional file 10Genomic location of tested CNEs and respective target genes  Click here for file
Genes (18): ADK, ARX, DLX2, EMX2, EPHA5, ETV1, INSM1, ISL1, NKX3-2, NOVA1, NR2F1, NR4A2, NTM, PTBP2, TLE1, TLE4, ZEB2, ZIC3
